Source: Rummagene, which extracts columns of genes from supplementary tables. Genes are given as human symbols even where the study used another organism, and not in the table's order.

Genes (55): TBX15, NFAM1, CD101, TNFRSF10C, SMIM1, S100A9, RPS28, TSC22D4, GGN, ALOX5AP, APOBEC3F, TLCD2, SERPINE1, COXFA4L3, UGT3A2, ERBB2, CDKL1, SLC11A1, G0S2, SRPX2, GHRHR, CYTIP, BCL2A1, TRIM29, LTB, GAPDH, S100A8, MGMT, GLYATL1, IL17B, LHX2, CAMK1, TIMP1, EPS8L1, SIGLEC14, TOX, SLC67A1, ITGB6, TAS2R1, OLFML1, SLC16A3, GDF15, HMOX1, CYBA, JUP, LDAF1, VMO1, ADAM12, CILP2, PHLDA2, ZSCAN10, GSTM5, CCDC71L, SYCE3, MAP1LC3A
Column: 40478_2024_1790_MOESM4_ESM.xlsx-TTR-associated_genes_model-TTR-associated_genes

Genes (10): PLEKHA6, LSMEM2, GPER1, PPP1R3E, COBL, CSAG1, MTFP1, DENND2A, TMEFF2, TTLL7
Column: 40478_2024_1790_MOESM4_ESM.xlsx-TTR-associated_genes_model-Unnamed_1

Genes (15): TLE6, MGMT, PROK2, SLC10A5, BACE2, GHRHR, BCL2A1, LHX2, GGN, MC5R, SIGLEC14, GLYATL1, SLAMF9, DCSTAMP, TTLL7
Column: 40478_2024_1790_MOESM4_ESM.xlsx-TTR-associated_genes_model-Unnamed_2

Genes (14): PPP1R3E, SLAMF9, SIGLEC14, CDKL1, TTLL7, ZSCAN10, TMEFF2, GHRHR, TAS2R1, CD101, PLEKHA6, TBX15, PROK2, MC5R
Column: 40478_2024_1790_MOESM4_ESM.xlsx-TTR-associated_genes_model-The_constructed_prognostic_gene_signatures_based_on_the_training_set_the_GLASS_cohort

Paper: PMC11102269
